Source: Rummagene, which extracts columns of genes from supplementary tables. Genes are given as human symbols even where the study used another organism, and not in the table's order.

Genes (11): CRLF3, VEGFC, ADM, SDC1, PTPRC, CD19, CD209, S100P, SSTR1, CD244, JUN
Column: bb-2024-10450.nxml-Table_1-Gene

Paper: PMC11734821
